Paper: PMC12509402 (part 5 of 5)
Gene lists read by software from the paper's tables and supplementary files (Rummagene). Names were converted to human gene symbols, whatever the organism studied; row order is not kept.

Column: 12974_2025_3543_MOESM12_ESM.xlsx-cluster_7-gene
Genes (354): RPS4Y1, RPL18A, CAPN2, ODF2L, RPS3, MIER1, VAMP2, B2M, RPL36, SRGN, IL16, PIP4K2A, OPTN, FCMR, LTB, CD48, RPL36AL, TNRC6B, ETS1, CD55, LEPROTL1, IFITM1, GPSM3, FOXP1, RCAN3, RPS27, RPL39, RPL7, TPT1, RPLP2, ANKRD12, RPL17, STK38, TNIK, IL2RG, KMT2E, TCP10L, STAT4, ARL6IP5, CRIP1, FKBP11, SMCHD1, RPL41, PHF3, RPL28, CD6, ISG20, KLRG1, DGKA, JAK1, S100A4, STK17B, GBP2, SERPINB9, SRPRA, RPS10, TES, PSIP1, PDE4B, IFITM2, RNF213, GLIPR1, CCDC85B, TTC39C, CDC42SE2, SP140, SVIP, TOB1, RPL10, RNF125, HLA-E, CYLD, RPL13A, SYTL3, RPS23, H1-3, SARAF, RPS29, ARGLU1, FXYD5, ANKRD44, BACH2, AKT3, ATM, RPS24, NELL2, RPL8, CNN2, RPS14, SORL1, EVI2B, RPL24, PCED1B, RPS3A, RPS6KA3, GOLGA8B, RPL13, RPS6, NR3C1, RPS26, HLA-F, EMB, JAK3, CD3E, RPSA, TNFAIP8, SP140L, CFAP97, RPS16, ZBTB20, CLEC2D, HLA-B, TRAT1, P2RY8, RPL26, IKZF3, PACS1, SKAP1, FGD3, KRT10, TMX4, TC2N, PIK3R1, MBNL1, FOXO1, KLF2, BTN3A2, CAST, GSTK1, MYL12A, PRKCQ, NLRP1, SOS1, GIMAP7, MAL, MPHOSPH8, LBH, GIMAP5, EEF1B2, CD96, EEF1A1, RIPOR2, SEC62, RPS11, HELB, ANK3, DAZAP2, FAM107B, CCL5, GIMAP1, RPL37, BIN1, TLE5, ATF7IP, CCL4, DUSP16, TNF, SPOCK2, RBL2, PARP8, RORA, RPL27A, RPL22, FAAH2, GCC2, RPL11, DOCK9, TXNIP, RPS19, SYNE1, RPL10A, KLF3, ARL4C, SELL, TUBA4A, NCOR2, CD28, AAK1, EML4, SRSF5, RASA3, ATP8A1, HSP90B1, EVI2A, TIMP1, CD5, RPS13, DOCK8, G3BP2, CD2, GRAP2, ARHGAP15, ZFP36L2, FLT3LG, PRKCH, RPS2, DYNLT3, NR3C2, ANXA1, PVRIG, THEMIS, RPS25, TMEM123, PDE3B, GPR183, PTPN22, HIVEP2, CLDND1, SEPTIN7, GNG2, RPL34, P2RY10, RPL3, GIMAP4, RPS21, PHACTR2, TGFBR2, SSR2, XBP1, RPL12, RPS4X, RPS15, RPS8, RHOH, PPP1R2, TRAF3IP3, SUN2, PYHIN1, FAU, RPL14, ITK, RASA2, H1-4, SYNE2, ICAM2, IKZF1, EZR, ITGB1, RPS12, CARD11, PTPRC, SF1, BTG1, CD69, RPL18, CASK, BIN2, RPL4, NACA, RPL27, RPL5, RAP1A, LDHB, SLFN12L, SCML4, DDX17, INPP4B, CCL4L2, RPLP0, RPL21, RPL7A, CD247, CCDC69, RPL32, SAMD3, PABPC1, GPR171, PRMT2, FYN, PPP1R16B, SLC35F1, TRAF1, KIF2A, PLAC8, WIPF1, SYNRG, CALM1, CAMK4, RPS28, ORMDL1, MCUB, RPL35A, SLC38A1, KLRB1, BCL11B, GZMA, AQP3, DDX24, RPL29, SMARCA2, COMMD6, RPLP1, UBA52, RPL30, IL7R, PIK3IP1, ELK3, NOP53, RPL23A, EPB41, LIMD2, TAFA1, HLA-A, PNRC1, SLFN5, RPS15A, RESF1, THEM4, PLAAT4, PDE7A, RPS18, CCSER2, CCND2, RPL36A, CDC14A, CYTIP, NFATC2, YTHDC1, RPL19, PPP2R5C, CD52, DDX3Y, PBXIP1, FYB1, ITM2A, GZMM, EPC1, S1PR1, RPS27A, HLA-C, TOMM7, PAG1, RPS20, PATJ, STK4, EEF1D, CDKN1B, CST7, EIF4B, BTG2, CCR7, PDCD4, YPEL3, DDX5, RPL38, OXNAD1, STK17A, RPL31, RPL6, RAPGEF6, RPL9, IL32, ACAP1, GPR65

Column: 12974_2025_3543_MOESM12_ESM.xlsx-cluster_8-gene
Genes (362): RPS29, HDAC9, PARP14, MS4A1, RPL18, ARGLU1, FCRLA, RIPOR2, RRAS2, RPS23, BANK1, PATL2, PLEKHG1, LPCAT1, CD69, LIMD2, RPL41, MALT1, PDCD4, NEDD9, RPL35A, RPS12, KCNQ5, SP140L, PARP1, HLA-DOA, ADK, HLA-F, CLEC2D, NCOA3, TRAF1, SETBP1, COBLL1, NIBAN3, DUSP2, PPM1K, RPL13A, UVRAG, NUB1, SOX5, PMAIP1, PSMB9, JAK1, RPL5, RPL3, RUBCNL, TPD52, ANKRD33B, PELI1, RPS9, RPS13, FCMR, CCDC50, PPP1R16B, CD79B, BASP1, TMEM243, SPIB, SMCHD1, RAC2, TXNIP, NR4A1, MKNK2, BTN2A2, BCL11A, RPS14, RAB29, DDX5, BIRC3, IRAG2, RPL10, AFF3, PLPP5, CXXC5, RPL14, HLA-DPA1, APOBEC3G, RPS27A, DAPP1, H1-4, RPL32, RPL34, NFKB2, SCIMP, LTB, RPL13, DIPK1A, SKAP1, TUT4, ITPR1, TRAF4, KMT2E, POU2AF1, POLD4, RPL18A, FCER2, ATF7IP, SMC6, ZBTB10, STK17A, CYTIP, DGKD, MBD4, RBM38, MYO1C, NR4A2, CDK14, SF1, JCHAIN, NFKBIA, DOCK8, PKIG, SEL1L3, RPS15A, TANK, TMEM156, RCSD1, NFKBIZ, CD40, BCL2, PDE7A, IL2RA, RASGRP2, RPL31, RPL9, FAM3C, RPS20, BLK, KHDRBS2, RHOF, CALHM6, NCR3, PHACTR1, SP110, PLCG2, RPL30, JAZF1, GNG7, FCHSD2, TNFAIP3, PIM2, P2RY10, CYLD, STAP1, BTG1, IFT57, RHEX, GAPT, CD52, PLAC8, SERPINB9, PARP15, NFKBID, FCRL5, DENND4A, HVCN1, NFKBIE, CD48, ZBTB20, SMIM14, RPLP1, DDX3Y, CD37, RPS3, SLAMF1, SYK, RPL7A, HLA-DPB1, RPL29, STK4, ARHGAP25, BLNK, RPS19, RPL23A, SWAP70, RPS4X, RPL28, HLA-DQA1, ALOX5, PPP3CA, SLAMF6, RAB30, ADAM28, SLC35F1, RPS21, RALGPS2, SLC50A1, IKZF3, CXCR5, SIPA1L1, MDFIC, TUBA4A, LMBRD1, RPS18, ORAI2, STX7, RPL10A, IL4R, CCDC69, RABGAP1L, RPL22, RPLP2, ISG20, CCR7, RPS16, GPR183, IER2, IL21R, HLA-DRB1, HLA-C, SESN3, CD19, FOXP1, ST6GAL1, TLE5, RPS26, JUNB, BCL2A1, CD72, HLA-DOB, POU2F2, RPS10, ANKRD12, RELB, CSNK1G3, LTA, LYST, PRKCB, ZFP36L1, STRBP, RASGRP3, KRT10, ADAM19, SELL, CCSER1, RPL19, ZNF506, SP140, CARD11, ZCCHC7, SNX29, SIPA1L3, RPS25, MARCHF1, SHOC2, SMDT1, TCF4, HIVEP2, DENND5B, HLA-DRA, CD22, ZNF107, CLEC17A, VOPP1, ZFP36, RPL12, KIAA0040, RSRP1, AP1S3, TRIM22, ZHX2, PCDH9, HLA-DQB1, FOXO1, PRDM2, RPL37, EBF1, ANKRD44, RPL21, AUTS2, TRAF3IP3, KLHL5, RPL11, RPS27, MEF2C, ARHGAP24, CSK, APOBEC3C, HLA-E, SNX2, CD83, OSBPL10, COL19A1, IRF4, PNRC1, HERPUD1, EEF1D, BTLA, SLC38A1, PIM3, CIITA, MACROD2, RPS8, UBALD2, CD79A, FCRL3, PCGF5, SRSF5, BCAS4, RPL39, TOMM7, RPL26, REL, RPS11, BTK, LYN, TSPAN33, PPP1R15A, CD53, EVI2B, PNISR, NFKB1, LY75, YPEL3, EEF1A1, FCRL1, EZR, HSH2D, CDCA7L, TAMALIN, IQSEC1, LBH, CAMK2D, SEC62, HLA-B, FAM107B, TMEM154, JUND, TAGAP, MARCHF3, RFTN1, RPL27A, PAX5, EAF2, TCL1A, MCTP2, PDE4B, CD74, TTN, TSTD1, RPL8, PTPN6, ZBTB24, NOP53, IER5, RHOH, BACH2, FAU, WDFY4, TLR10, LAT2, SP100, CD55, IL2RG, SMAP2, TBC1D10C, ITSN2, SYNGR2, BTG2, TNFRSF13C, FCRL2, MTSS1
